Paper: PMC10624900 (part 1 of 7)
Source: Rummagene, which extracts columns of genes from supplementary tables. Genes are given as human symbols even where the study used another organism, and not in the table's order.

Column: 41467_2023_42825_MOESM13_ESM.xlsx-Module_1-ENPP4
Caption: 55 co-expressed gene modules ranging from 27 to 764 genes in size (Supplementary Data **10**)  Supplementary Data 10
Genes (671): AADAT, ABHD13, ACOT1, ACOT13, ACOT8, ACTR10, ACTR6, ACVR2A, ACYP1, ACYP2, ADH5, ADO, AEBP2, AGPS, ALG6, AMD1, ANKAR, AP1AR, AP5M1, APPL1, ARB2A, ARHGAP12, ARL14EP, ARL16, ARL17A, ARL5A, ARMC1, ARMC10, ARMCX1, ARMH3, ASAH1, ATL2, ATP1B1, ATP5IF1, ATP5MC3, ATP5ME, ATP5MF, ATP5MG, ATP5MJ, ATP5MK, ATP5PF, ATXN10, AVIL, BABAM1, BAG4, BBIP1, BBS10, BCAP29, BCAS2, BIRC2, BLOC1S1, BLOC1S2, BMPR1A, BRCC3, BRMS1L, BROX, BRWD1, C10orf88, C15orf61, C18orf32, C1D, C21orf91, C2orf69, C3orf38, CAB39, CACNA2D1, CAP2, CASK, CCDC126, CCDC169, CCDC186, CCDC91, CCSER2, CCZ1, CD164, CDIN1, CDK8, CDKN2A, CDKN2AIP, CENPI, CENPQ, CENPS, CEP192, CEP43, CEP44, CEP70, CERS6, CERT1, CFAP20DC, CFL2, CGRRF1, CHCHD1, CHCHD2, CHML, CHMP5, CHURC1, CILK1, CLHC1, CNOT7, CNPY2, COA3, COA5, COG2, COMMD2, COMMD3, COMMD8, COP1, COQ3, COX11, COX14, COX20, COX5B, COX6B1, COX6C, COX7A2, COX7B, COX7C, COXFA4, CPNE3, CREG1, CRIPT, CRNKL1, CSNK1G3, CUL2, CUL4B, CUL5, CYP7B1, CYSLTR1, DBT, DCAF10, DCBLD2, DCK, DCLRE1A, DCPH1, DCUN1D1, DCUN1D4, DEGS1, DENND1B, DHRS7, DIP2C, DIPK2A, DMXL1, DNAAF10, DNAAF2, DNAJB14, DNAJC19, DPY19L4, DPY30, DSCC1, DSEL, DSTYK, DTWD2, EEF1AKMT1, EEF1E1, EFCAB11, EFR3A, EID2, EIF1AX, EIF5A2, ELMOD2, EMC4, EMC6, ENDOG, EPM2A, ERGIC2, ESCO1, ETNK1, EXOSC3, EXTL2, FAABTP, FAM117B, FAM133B, FAM13B, FAM161A, FAM174A, FAM185A, FAM220A, FAM50B, FAM8A1, FBXL2, FBXL3, FBXL4, FBXO28, FBXO3, FBXO33, FBXO48, FDX1, FGF5, FGFR1OP2, FGGY, FIG4, FIS1, FMC1, FMR1, FOXN2, FRAT1, FREM1, FRRS1, G2E3, GAB1, GABARAPL2, GALK2, GALNT7, GAMT, GDAP2, GET4, GFM2, GIN1, GLIPR1L2, GNG10, GNPNAT1, GOLT1B, GOPC, GPATCH2L, GPNMB, GPR34, GSTO1, GTF2B, GTF2F2, GTF2H5, GTPBP10, H2AC21, H4C15, HADH, HAUS3, HCFC1R1, HCFC2, HECTD2, HINT1, HINT3, HNMT, HNRNPA0, HNRNPLL, HPF1, HSPA14, IAH1, IFT46, IFT80, IFTAP, IKZF5, ILKAP, IMMP1L, IRAK1BP1, ISCA1, ISCU, ISOC1, ITM2B, JAK2, JKAMP, KATNBL1, KBTBD3, KBTBD6, KBTBD7, KGD4, KIF20B, KIFAP3, KLHL11, KLHL23, KLHL28, KLHL7, KLHL8, KLHL9, KMT5B, KRABD5, KRT7, L3MBTL4, LACTB2, LAMTOR3, LAMTOR5, LATS1, LCMT1, LCORL, LHFPL5, LIN7C, LMBRD1, LMBRD2, LNPEP, LRRC28, LRRC37A3, LRRC40, LRRC58, LSM3, LSM5, LYRM1, LYRM2, LYRM7, LYSET, MAP4K3, MAPK8, MAT2B, MBIP, MBNL2, MDP1, ME2, MED21, MED30, MEMO1, METTL25, MFSD8, MICOS10, MIGA1, MINDY2, MISO1, MITF, MORC3, MRI1, MRPL13, MRPL14, MRPL27, MRPL41, MRPL42, MRPL54, MRPL57, MRPS11, MRPS18C, MRPS28, MRPS30, MRPS35, MTHFS, MTRES1, MTX2, MYEOV, MZT1, N4BP2L2, NARS2, NCKAP1, NDN, NDUFA1, NDUFA13, NDUFA2, NDUFA6, NDUFAB1, NDUFAF4, NDUFAF6, NDUFAF8, NDUFB1, NDUFB10, NDUFB11, NDUFB3, NDUFB4, NDUFB6, NDUFB9, NDUFC1, NDUFC2, NDUFS3, NDUFS6, NFU1, NHLRC2, NPR3, NR1D2, NSA2, NSL1, NUDCD2, NUDT6, NUF2, NUP42, OMA1, ORC4, ORMDL1, OSBPL8, OSGEPL1, OSTN, PAFAH1B2, PANK3, PAPOLG, PCGF5, PCNA, PCNP, PDCD10, PDIK1L, PET100, PEX13, PEX3, PFDN1, PFDN4, PFDN5, PFDN6, PGBD4, PGGT1B, PHAX, PHF20L1, PHKB, PHOSPHO2, PIGF, PIGK, PIGV, PIK3CA, PIN4, PIP4P2, PIWIL4, PKN2, PLAG1, PLEKHA3, PLPP7, PLXDC2, PMS1, POLI, POLR2F, PPIP5K2, PPM1A, PPM1L, PPP1CB, PPWD1, PRDX3, PRIM1, PRIMPOL, PRKRA, PRMT3, PRPSAP2, PSMB6, PSTK, PTAR1, PTBP2, PTPN20, PTRHD1, PTS, PUM2, PURB, PXMP2, PYGO1, PYURF, RAB10, RAB11FIP2, RAB14, RAB18, RAB23, RAB28, RAB2A, RAB2B, RAB5IF, RABIF, RAD1, RAD17, RAMAC, RARS1, RBIS, RBM41, RBPJ, RBX1, RCHY1, RCN2, REEP5, REV1, RGPD5, RHEB, RHOQ, RHOT1, RICTOR, RLIG1, RMI1, RNF11, RNF13, RNF139, RNF150, RNF2, RNFT1, RPA3, RPAP3, RPL21, RPL24, RPL26, RPL27, RPL31, RPL34, RPL35A, RPL37A, RPL39, RPL41, RPP30, RPS13, RPS14, RPS15A, RPS18, RPS21, RPS27A, RPS29, RRM2B, RSBN1, RSRC1, RWDD1, SANBR, SASS6, SAXO6, SAYSD1, SDHAF2, SDHD, SEC22A, SEC61G, SELENOF, SELENOK, SELENOT, SENP6, SERPINA10, SETD9, SF3B6, SFT2D3, SGCB, SGO2, SGPP1, SIKE1, SIRT4, SLC10A7, SLC12A2, SLC25A14, SLC25A16, SLC25A42, SLC25A46, SLC33A1, SLC35A1, SLC35F5, SLC38A9, SLC9A6, SLIRP, SMARCA5, SMDT1, SMIM15, SMIM20, SMIM26, SMYD2, SNAPIN, SNRPD2, SNRPD3, SNRPE, SNRPF, SNRPG, SNX14, SOS2, SOX6, SPAST, SPIN2B, SPPL3, SPRYD7, SPTSSA, SRP9, SS18L2, SSBP2, STAM2, STEAP1, STEAP2, STX8, STXBP3, SUCLA2, SUPT4H1, SUZ12, SVBP, SVIP, SWT1, TBCA, TBL1XR1, TCAIM, TCEA1, TERF1, TEX30, TFB2M, THAP5, THAP6, THOC7, TIA1, TIAL1, TIMM10, TIMM8B, TIMM9, TLR4, TM2D1, TM7SF3, TM9SF3, TMA7, TMED7, TMEM106B, TMEM117, TMEM135, TMEM161B, TMEM33, TMEM59, TMEM65, TOB1, TOMM7, TOR1AIP1, TPRKB, TRAPPC13, TRAPPC2, TRAPPC6B, TRAPPC8, TRDMT1, TRIM23, TRIM32, TRIM33, TSLIG2, TSLIG3B, TTC32, TXNDC15, TXNDC17, TZMP1, UBE2D2, UBE2E2, UBE2K, UBE2V2, UBE2W, UBL5, UBQLN2, UBXN7, UGGT2, UQCR10, UQCRB, UQCRH, UQCRQ, USP1, USP45, VAMP4, VBP1, VCF2, VCPIP1, VKORC1L1, VMA21, VPS13A, VPS26A, VPS29, VPS35, VPS50, VTA1, WDR41, WDR44, WDSUB1, YAE1, YAF2, YIPF4, YOD1, YPEL5, YWHAQ, ZBED8L, ZBTB44, ZBTB6, ZCWPW2, ZDHHC17, ZDHHC2, ZFAND6, ZFP1, ZFP30, ZFP82, ZFYVE16, ZNF140, ZNF148, ZNF208, ZNF253, ZNF277, ZNF280D, ZNF34, ZNF345, ZNF354B, ZNF404, ZNF430, ZNF461, ZNF493, ZNF546, ZNF547, ZNF566, ZNF567, ZNF569, ZNF573, ZNF582, ZNF615, ZNF626, ZNF644, ZNF654, ZNF704, ZNF766, ZNF771, ZNF780B, ZNHIT3, ZNRF2, ZXDA

Column: 41467_2023_42825_MOESM13_ESM.xlsx-Module_2-GCLC
Caption: 55 co-expressed gene modules ranging from 27 to 764 genes in size (Supplementary Data **10**)  Supplementary Data 10
Genes (663): AAGAB, AASDH, ABCA5, ABCD3, ACACA, ACADM, ACADSB, ACAT1, ACAT2, ACOX1, ACSM5, ADAMTS14, ADAMTS5, ADHFE1, ADK, ADPRM, AFF4, AGBL5, AGK, AGL, AGMO, AHRR, AIMP1, AKAP7, AKAP9, AKR1B10, ALDH1A3, ALDH2, ALDH3A2, ALG11, ALG9, AMY2B, ANAPC13, ANKFY1, ANKRD13C, ANKRD36, ANKRD36C, ANP32E, ANTXR1, AP3S2, AP4S1, AP5S1, APMAP, APOC1, ARFGEF1, ARID4A, ARID4B, ARL6, ARV1, ASH2L, ASTN2, ATAD1, ATG10, ATG14, ATG2B, ATIC, ATOSA, ATP1A2, ATP5F1A, ATP5F1C, ATP5MC2, ATP5PB, ATP5PD, ATP5PO, ATP6AP2, ATP6V1B2, ATP6V1H, BAG5, BANK1, BBS4, BCL2L13, BCL9, BKGD, BLCAP, BMPER, BOD1L1, BORCS7, BPNT2, BTF3L4, C11orf58, C11orf71, C17orf75, C18orf21, C1orf50, C4orf46, C5orf15, C5orf34, C6orf120, C6orf89, C8orf33, CAPN7, CAPS2, CARF, CBR4, CBY1, CCDC14, CCDC150, CCDC28A, CCNC, CD36, CDC16, CDC27, CDC40, CDK1, CDK5RAP1, CDNF, CDRT4, CEBPZOS, CELF2, CENPH, CEP120, CEP85, CES4A, CFAP418, CFAP68, CFAP69, CFAP97, CHM, CHPF, CIP2A, CIRSR, CISD1, CKAP5, CLIP4, CLN5, CLNS1A, CLPX, CMKLR2, CMYA5, COLQ, COMMD1, COPS4, COPS7A, COQ6, COQ7, CORO6, COX15, COX18, COX4I1, COX8A, COXFA4L3, CPEB2, CSTF3, CTF1, CTSF, CTSK, CYCS, CYLD, CYP4X1, DBF4, DBR1, DCAF6, DCTN3, DCTN4, DCTN6, DDX1, DECR1, DENND4A, DENR, DHCR24, DIS3L, DLD, DNAAF9, DNAJC16, DNAJC30, DOP1A, DPCD, DPH5, DPH6, DPP8, DYNC2LI1, EAPP, ECHDC1, EDNRB, EEF1AKMT2, EGFR, EID1, EID2B, EIF2AK1, EIF4EBP3, EMC2, ENTPD5, EPM2AIP1, EPS15, ERCC6, ERCC6L2, ERI2, ERLEC1, ERMARD, ETV5, EXO5, EYS, FABP3, FAF2, FAM161B, FAM174B, FAM204A, FAM227B, FANCM, FASTKD3, FAT2, FBXL17, FBXL5, FBXO21, FBXO25, FBXO9, FBXW9, FER1L6, FH, FHIP1A, FHIP2A, FHOD3, FKBP5, FNIP1, FNTB, FOXM1, FOXP2, FPGT-TNNI3K, FRA10AC1, FREM2, FXYD1, GABARAP, GADL1, GALNT1, GALR1, GARIN1A, GCC2, GCFC2, GDE1, GDF6, GEMIN2, GINS4, GLG1, GLI2, GLMN, GLO1, GMCL1, GNPDA1, GNPDA2, GPALPP1, GPATCH2, GPX4, GRTP1, GSPT2, GSTCD, GSTM2, GTF2H1, GTF2H3, GTF2I, GTF2IRD2, GTF2IRD2B, GTF3C4, GUF1, HACL1, HAS2, HAUS6, HDHD2, HIBADH, HIGD1A, HIGD2A, HINT2, HOOK3, HSD17B8, HSDL1, HSF2, IARS2, IBTK, IDI1, IFT54, IFT56, IFT70A, IFT88, IGF1, INTS2, IREB2, ITFG1, KBTBD4, KCNMA1, KCTD19, KCTD3, KDM1A, KDM1B, KIAA0825, KIAA1143, KIAA1217, KIF11, KLF5, KLHDC1, KLHDC2, KLHL27, KNSTRN, KRABD1, KRAS, LACC1, LAPTM4B, LDHD, LGR4, LMO7, LONP2, LONRF1, LRIG2, LRPPRC, LSM14B, LYPLAL1, LYSMD4, MAD2L1, MAGOHB, MAP10, MAPDA, MAPK6, MAPKAPK5, MARCHF5, MARCHF7, MBTPS2, MCCC1, MCCC2, MCM4, MCUB, MDH1, ME1, MED7, MEF2A, MEOX2, METAP2, METTL8, MFAP5, MFN1, MICOS10-NBL1, MICU2, MIEF2, MIOS, MIPEP, MIX23, MN1, MOSPD1, MPC1, MPV17, MPV17L, MRE11, MRNIP, MRPL15, MRPL30, MRPL39, MRPS10, MRPS16, MRPS21, MRPS33, MRS2, MTCH2, MTERF3, MTFR1L, MTMR1, MTMR10, MTPAP, MTX3, NAA20, NAALADL2, NAE1, NBN, NCALD, NCBP2, NDFIP1, NDUFA7, NDUFB5, NDUFS4, NEMF, NENF, NF1, NFS1, NICN1, NIF3L1, NIPAL1, NIPSNAP2, NIPSNAP3B, NIT2, NMRK1, NNT, NPAT, NPFFR1, NPIPB15, NT5DC1, NT5DC3, NUDT12, NUDT21, NUFIP1, NUP133, NUP54, OARD1, OBSL1, OCIAD1, OLA1, OPA1, ORC2, ORC3, P2RX5, P2RX6, PAK1IP1, PAQR3, PARP2, PATJ, PBLD, PBX1, PCDHA10, PCOLCE2, PDGFD, PDHB, PDK2, PER3, PEX1, PEX2, PEX7, PFKM, PFN2, PGM1, PHKA1, PHTF2, PHYH, PICK1, PIGH, PIGU, PIK3IP1, PIKFYVE, PKP1, PLCD4, PLCL2, PLPP3, PLRG1, POC5, POLQ, POLR3B, POU2F1, PPP1R2, PPP1R3E, PPP2R2A, PPP2R3A, PRKAA2, PRMT9, PRODH, PRR4, PSMB1, PSMB7, PSMC2, PSMD5, PTCD2, PTCD3, PTPDC1, PUS7L, PWWP3B, PYROXD1, RAB30, RABGAP1, RAD51AP1, RADX, RAP2C, RASD1, RBBP7, RBFOX2, RBMXL1, RBSN, RCOR3, RDH14, RELCH, RETREG1, RFC5, RFXAP, RIPOR2, RLF, RMDN1, RNF103, RNF14, RNF146, RNF20, RPA2, RPE, RRAGA, RRAS2, RTCA, RTKN2, RUFY2, RWDD4, RYR1, S100A13, SAMD3, SBDS, SCCPDH, SCFD1, SCN1B, SDHA, SDHAF4, SELENOI, SENP8, SERINC1, SERINC2, SERINC3, SERPINF1, SESN1, SFRP1, SGCD, SHC4, SIAH1, SKIC3, SKP1, SLC19A2, SLC25A17, SLC25A36, SLC2A11, SLC2A12, SLC30A9, SLC31A2, SLC35G1, SLC36A1, SLC38A4, SLC38A6, SLC38A7, SLC39A3, SLC7A2, SLC7A8, SLC9A5, SLC9B2, SLIT2, SLPI, SMAD2, SMAP1, SMARCAD1, SMC2, SMIM8, SMPDL3A, SNX4, SPAG9, SPCS1, SPRTN, SPRY2, SRD5A3, SSPN, SSR1, SSR3, STAM, STRIP2, SUCLG1, SUGCT, SULT1A1, SUPT16H, SURF1, SYNC, TADA1, TAF9B, TASP1, TATDN3, TBP, TCEA3, TCTA, TDRD3, TENT2, THUMPD3, TIPIN, TLK1, TLL2, TMED10, TMEM100, TMEM128, TMEM14B, TMEM168, TMEM17, TMEM192, TMEM220, TMEM237, TMEM245, TMEM258, TMEM41B, TMEM42, TMEM69, TMEM86A, TMEM9B, TMOD1, TMX4, TNKS, TNKS2, TNNC1, TNNT1, TNPO1, TNRC6C, TOMM20, TOMM6, TOP2B, TRIM45, TRIP13, TRPV1, TSNAX, TST, TSTD1, TTK, TUBGCP5, TUFT1, TXNDC16, U2SURP, UBA3, UBA5, UBE2D4, UBE2E3, UBLCP1, UCHL5, UFL1, UFSP2, ULK3, UMAD1, UPF3A, USF3, USP14, USP2, USP25, USP28, USP30, UTP18, VDAC2, VDAC3, VLDLR, VPS13C, VWA8, WASHC3, WASHC5, WDHD1, XPO4, YBEY, YEATS4, YLPM1, YY2, ZBTB25, ZC3H6, ZCWPW1, ZFAND5, ZFP3, ZGRF1, ZIK1, ZMYM5, ZMYND8, ZNF117, ZNF197, ZNF232, ZNF25, ZNF251, ZNF256, ZNF268, ZNF33A, ZNF346, ZNF367, ZNF396, ZNF416, ZNF451, ZNF518A, ZNF528, ZNF529, ZNF554, ZNF596, ZNF606, ZNF658, ZNF662, ZNF674, ZNF721, ZNF84, ZNF880, ZRANB2, ZWINT, ZXDB

Column: 41467_2023_42825_MOESM13_ESM.xlsx-Module_3-ZNF195
Caption: 55 co-expressed gene modules ranging from 27 to 764 genes in size (Supplementary Data **10**)  Supplementary Data 10
Genes (467): AASDHPPT, ABCC5, ABHD17B, ABRAXAS2, ACBD3, ACP1, ACSL3, ACTR8, ADGRA3, AGBL3, AK6, AKIRIN2, ANAPC7, ANGPTL5, ANKHD1-EIF4EBP3, ANKRD12, API5, APPBP2, AQR, ARHGEF12, ARIH1, ARL1, ARL8B, ASAH2, ASB8, ASF1B, ASH1L, ASPH, ATAD2, ATE1, ATF2, ATG16L1, ATMIN, ATP5MC1, ATP6V1D, ATP6V1E1, ATPAF1, BDP1, BICRAL, BLTP3B, BNIP3, BPTF, BTBD1, C17orf100, C1QBP, C1orf52, CAMSAP1, CAND1, CAPRIN1, CASP8AP2, CASTOR2, CAVIN4, CBLL1, CBX3, CCDC163, CCDC6, CCNE2, CCPG1, CDC37L1, CDKL3, CEP350, CFAP298, CFAP53, CHAMP1, CHD9, CHMP2B, CHUK, CLASP1, CLDN12, CLOCK, CLTC, CNOT4, CNST, COPB2, COPS2, COPS3, COPS8, COQ2, COX16, COX5A, COX7A2L, CREBRF, CRKL, CRLS1, CSE1L, CSPP1, CUL3, DCXR, DDX6, DHX40, DHX9, DLAT, DLG1, DNAJA2, DNAJB9, DNAJC27, DROSHA, DST, DYNC1H1, DYNC1LI1, DYRK1A, EFCAB7, EGLN1, EIF4E, ELOC, EMC7, ERH, ESF1, F8A1, FAF1, FAM3C, FAN1, FASTKD5, FBXO10, FBXO11, FBXO30, FEM1B, FEM1C, FERRY3, FIP1L1, FITM2, FLCN, FOXJ3, FUNDC2, FXR2, G3BP2, GCLM, GEN1, GET3, GFRA1, GHITM, GMFB, GMPS, GNA13, GOLGA5, GOLGA6L9, GOSR1, GOT2, GPD2, GPN3, GRSF1, GSPT1, GTF2A1, GTF2H2, GTF3C6, H2AZ2, HAPSTR1, HBS1L, HDIP1, HECTD1, HELZ, HNRNPH2, HSPA13, HTATSF1, IDH3A, IKZF2, IPMK, IPO5, IPO9, ITCH, KAT6B, KCMF1, KIAA0232, KIDINS220, KIF15, KIFBP, KLHDC10, KLHL24, KPNA3, KRCC1, KRR1, LAMP2, LARP1B, LEMD3, LGR5, LIG4, LIN52, LIN54, LIPT1, LNPK, LPAR1, LPAR4, LTN1, LYRM4, MACO1, MAIP1, MAP1LC3B, MAP2K6, MAP3K2, MAP3K4, MATR3, MBTPS1, MCFD2, MCTS1, MED13, METTL6, MFF, MGA, MIA3, MICU1, MIMS1, MMAA, MMUT, MNAT1, MRPL35, MRPL45, MRPL46, MRPL47, MRPS22, MRPS23, MSI2, MSRB2, MT-ATP8, MT-CO2, MTMR4, MTMR6, MTNAP1, MTREX, MYCBP2, NAA30, NAA50, NANOS1, NARS1, NBAS, NBPF26, NCBP1, NDC1, NDUFA5, NDUFA8, NDUFAF1, NDUFS1, NDUFS5, NEB, NEDD8, NEK1, NEK4, NPEPPS, NPIPA2, ODR4, OPTN, OSBPL11, OSBPL1A, OSBPL6, PAFAH1B1, PAIP1, PAIP2, PANX1, PARK7, PCDHGC5, PCM1, PCMT1, PCNX4, PDCD5, PDE12, PDHX, PDRG1, PDZD8, PEX12, PFDN2, PHF3, PIAS2, PIK3C3, PITHD1, PLCL1, PLGLB1, PNPLA8, POLR3F, POP7, PPHLN1, PPIG, PPIL4, PPM1B, PPP1CC, PPP2CA, PPP3CB, PPP4R2, PPP6C, PPTC7, PRDM2, PRDX6, PRELID3B, PRKAR1A, PRPF40A, PSMA2, PSMD12, PSPH, PTP4A2, PTPMT1, PTPN11, PTRH2, QNG1, QRSL1, RAB1A, RAB3GAP1, RAB5A, RAB5B, RAB7A, RAB9A, RABEP1, RABGEF1, RABL3, RAD21, RAD23B, RAD50, RALGAPB, RANBP2, RANBP6, RANBP9, RASGRP3, RASSF8, RB1CC1, RBBP4, RBM12, RBM26, RBM27, RC3H2, RDX, RFX7, RGPD6, RHBDD1, RHPN2, RIF1, RIMOC1, RIOK2, RMND5A, RNF115, RNF6, RNGTT, ROCK2, RORA, RPRD2, RRAGC, RRAGD, SAMD8, SAR1B, SAT2, SBNO1, SCARB2, SDHB, SDHC, SEC24A, SENP2, SETD2, SETD3, SETD6, SGPL1, SH3BGR, SH3RF1, SIRAL1, SLC1A4, SLC25A33, SLC25A4, SLC29A2, SLU7, SMAD4, SMC3, SMG8, SMN1, SNRNP27, SNRPB2, SNRPD1, SNU13, SNX13, SP4, SPART, SPCS2, SPPL2A, SPTB, SRP19, SRRD, STAG2, STARD7, STIL, SUB1, SUDS3, SUOX, TAF1B, TAOK1, TAOK3, TAPT1, TARS3, TAX1BP1, TBC1D23, TEAD1, TIGD7, TIMM17A, TMCO1, TMEM167A, TOGARAM1, TOMM70, TOPBP1, TP53RK, TRIM24, TRIP11, TRMO, TRMT10C, TRPM7, TSC1, TSEN15, TSFM, TSG101, TSN, TSPYL1, TTC1, TUBGCP4, TXNL1, UBE2B, UBE2C, UBE2G1, UBE2N, UBE3A, UBQLN1, UBR2, UBR3, UBR7, UBXN8, UGP2, UHMK1, UNC50, UQCC2, UQCRFS1, URI1, USO1, USP34, USP47, USP9X, VAPA, VAPB, VIRMA, VPS33A, VPS37A, VPS8, WAPL, WASL, WBP4, WDR48, XIAP, YIPF5, YIPF6, YTHDF3, YWHAE, ZBTB11, ZBTB21, ZC3H13, ZC3H8, ZC3HC1, ZDHHC13, ZFP62, ZFR, ZHX1-C8orf76, ZMYND11, ZNF106, ZNF112, ZNF134, ZNF17, ZNF24, ZNF326, ZNF480, ZNF583, ZNF670, ZNF706, ZNF770, ZNF772, ZNF782, ZNHIT6, ZYG11B, ZZZ3

Column: 41467_2023_42825_MOESM13_ESM.xlsx-Module_4-KRIT1
Caption: 55 co-expressed gene modules ranging from 27 to 764 genes in size (Supplementary Data **10**)  Supplementary Data 10
Genes (243): ACBD6, ACP6, ACSM2B, ACSS1, ADAM32, AFG1L, AHI1, ALX1, ANKRD16, ANKRD9, AS3MT, ASB3, ATP9B, ATXN2, B3GNT5, B4GALNT2, BACH2, BAZ2B, BCKDHB, BCLAF3, BCO2, BLOC1S6, CATSPERE, CCDC122, CCDC13, CCDC66, CCNT2, CDK13, CECR2, CENPC, CENPW, CEP128, CEP95, CFAP251, CFAP44, CFAP70, CHPT1, CHRNB1, CLK4, COG5, COL4A5, COQ10A, CPSF6, CRYZL1, DCN, DCUN1D2, DEPDC7, DNAJC25, DNMT3A, DOCK5, DTWD1, EEA1, EFHC1, ENPP5, EXOSC6, EZH1, FAM111B, FAM228B, FBXL20, FBXO15, FBXO22, FGF23, FKBP3, FRK, FRS2, GCDH, GCNT4, GTF2H2C, HERC3, HSPB2, HTN1, IFT20, IFT81, INO80C, INSR, INTU, IQCN, JMY, KANTR, KHDC1, KIZ, KLHL15, KPNA5, L2HGDH, LCLAT1, LONRF3, LPIN1, LRP2BP, LRRC37B, LUC7L3, MAB21L3, MACROD1, MAMDC2, MARCHF6, MBD5, MBTD1, MCM10, MCOLN3, MED31, MED6, METTL15, MIPOL1, MKLN1, MLH3, MMS22L, MOK, MTERF2, MTERF4, MZT2A, N4BP2, NBPF19, NDUFAF5, NECAB3, NEGR1, NKAP, NME7, NOPCHAP1, NOTCH2, NQO2, NR6A1, NUMBL, NXNL2, OR10G3, OR1A1, OR1D2, OR2M3, OR5A1, OR5AS1, PARD3, PARS2, PCDHGA1, PDE6A, PDZD7, PEX6, PHF14, PHIP, PIAS1, PIBF1, PIGN, PNISR, POMZP3, POTEC, PPARGC1A, PRPF39, PTGR2, PTPRQ, RABL2A, RABL2B, RASA4, RBBP6, RBM12B, RMDN2, RNPC3, RPAP2, SCAPER, SEPTIN14, SETMAR, SFT2D1, SHPRH, SLC25A27, SMIM11, SPATA17, SPIN3, SRD5A1, ST3GAL5, ST7L, TADA2A, TBC1D32, TBC1D8B, TCTN1, TEX35, TEX9, TFAP4, TFDP2, THUMPD1, THUMPD2, TMC2, TMED4, TMEM116, TMEM182, TMEM212, TMEM267, TMEM80, TNRC6A, TNRC6B, TPH2, TRAPPC3L, TRPV3, TTC21B, TTC33, TUT4, TUT7, UBN2, USP33, USP42, USP6, WDR19, XPNPEP3, XRCC2, ZBTB20, ZC2HC1C, ZC3H11D, ZC3H12C, ZFPM2, ZNF10, ZNF12, ZNF141, ZNF181, ZNF215, ZNF222, ZNF226, ZNF229, ZNF233, ZNF292, ZNF302, ZNF33B, ZNF37A, ZNF383, ZNF462, ZNF471, ZNF487, ZNF506, ZNF510, ZNF527, ZNF559-ZNF177, ZNF568, ZNF577, ZNF578, ZNF585A, ZNF585B, ZNF594, ZNF595, ZNF599, ZNF605, ZNF638, ZNF655, ZNF717, ZNF763, ZNF774, ZNF829, ZNF891, ZNF91, ZNHIT2

Column: 41467_2023_42825_MOESM13_ESM.xlsx-Module_5-NIPAL3
Caption: 55 co-expressed gene modules ranging from 27 to 764 genes in size (Supplementary Data **10**)  Supplementary Data 10
Genes (514): ABAT, ABCA2, ABCA3, ABHD12, ABHD14A, ABHD8, ABTB3, ACAP3, ACBD5, ADAM22, ADAM23, ADGRB2, ADGRL1, ADRB1, AFF2, AFF3, AGFG2, AGPAT4, AJAP1, ALAD, ALDH4A1, ALDH5A1, ALDOC, ANKH, ANKRD13B, ANKRD24, ANKRD36B, ANKS1B, ANKS6, ANO8, APBA1, APBA2, APC, ARAP2, ARFGEF3, ARHGAP32, ARHGAP33, ARHGAP39, ARHGEF9, ARL4C, ARL5B, ARMC9, ARMH4, ARNT2, ARRB1, ASB1, ASIC1, ASTN1, ATAT1, ATP13A2, ATP13A4, ATP1B2, ATP2B1, ATP6V0E2, ATP8A2, ATP9A, ATPAF2, B3GALT2, B4GALNT4, BAIAP2, BCAS4, BEGAIN, BEND6, BEX1, BMPR1B, BRSK1, BSCL2, BTBD8, C1QTNF3, CA11, CABYR, CACNA1A, CACNA1G, CACNB4, CADM1, CADM4, CADPS, CAMK1D, CASKIN1, CBARP, CBX5, CCDC106, CCDC136, CCDC138, CCDC85C, CCDC92, CD101, CDC6, CDH18, CDIP1, CDK14, CDKL5, CELF6, CENPV, CEP170B, CGREF1, CHCHD6, CHN1, CHRM1, CHRM3, CHST10, CHST11, CLIP3, CLSTN3, CNIH3, CNTN1, CNTNAP4, COL11A2, COL26A1, COL9A2, CORO2B, CPNE7, CRACD, CRTC1, CYP46A1, DCHS2, DCLK1, DCLK2, DDAH1, DDR1, DENND6B, DESI1, DIAPH3, DIRAS1, DIRAS2, DISP2, DKK3, DLG2, DLG4, DLGAP1, DLGAP2, DMTN, DNAAF11, DNAJC12, DNAL1, DNALI1, DNM3, DOCK4, DPP6, DPY19L2, DPYSL2, DPYSL4, DRC10, DTNB, DTX4, DYNLT2B, DZANK1, DZIP1, EEIG1, EFNB3, EGR3, ELFN2, ELOVL4, ELOVL6, EML5, EML6, ENC1, ENO2, ENOPH1, EPB41L1, EPB41L4B, EPHA5, EPHB2, EPOP, EVI5L, FAAH, FADS2, FAHD2B, FAM131A, FAM149A, FAM169A, FAM171A2, FAM171B, FAM184A, FAM24B, FANCA, FBXO27, FBXO44, FNDC10, FNDC5, FRRS1L, FXYD6, GABBR1, GABRB3, GAP43, GAREM2, GATM, GCSH, GDA, GDAP1, GLCCI1, GLDN, GLUD1, GNG2, GNG7, GNL1, GPM6A, GPR137B, GPR137C, GPR155, GPR162, GPR27, GRAMD1B, GRIA3, GRIK5, GRIP1, GRK3, HECW1, HECW2, HERC6, HES6, HHIPL1, HOGA1, HS6ST1, HSPA12A, HTR2A, HYDIN, ICA1L, IGSF8, INPP4A, IQCK, IQSEC2, IQSEC3, ITGB8, ITPKB, JAKMIP2, JAKMIP3, KBTBD11, KBTBD8, KCNC3, KCND3, KCNIP4, KCNK1, KCNQ3, KCNS1, KCTD6, KCTD7, KIF1A, KIF24, KIF26B, KIF4A, KIFC2, KITLG, KLHDC9, LAMB3, LANCL2, LARS2, LHPP, LLGL1, LMTK1, LPIN2, LRATD1, LRP3, LRP4, LRRC27, LRRN1, LRRN2, LZTS3, MAGEE1, MAGI2, MAMLD1, MAP1A, MAP2K4, MAP6, MAP7, MAPK10, MAPK8IP1, MAPK8IP2, ME3, MEGF8, MEIS3, MGAT3, MICAL3, MLLT11, MLST8, MORN4, MOXD1, MPP2, MPPED1, MRAS, MRO, MSX2, MYEF2, MYH10, MYO16, MYO5A, MYRF, N4BP3, NALCN, NAP1L5, NAT14, NAV2, NBEA, NCDN, NCR3LG1, NDUFA3, NEFH, NEK11, NEXMIF, NGEF, NHS, NLGN3, NMNAT2, NPM2, NRG3, NRIP3, NRSN2, NRXN3, NSMF, NTRK2, NYAP1, OGDHL, OLFM2, OSBP2, P2RX7, P3H2, PACRGL, PAK1, PAK3, PALM, PANX2, PARG, PCDH9, PCDHAC2, PCLO, PCNX2, PCSK1N, PDE8B, PDXK, PDZD2, PHF24, PHYHD1, PI16, PIK3R2, PITPNA, PITPNC1, PJA1, PLPP4, PLPPR4, PNKD, PNMA2, PNMA3, PNMA8B, POMGNT2, POMT1, PPFIA4, PPIL6, PPL, PPP4R4, PRKAR1B, PRKCB, PRKCE, PRKCZ, PRRT2, PRXL2A, PSAT1, PSRC1, PTK2B, PTPRN2, PTPRO, PTPRS, PYCR3, PYGB, QTMAN, RAB11FIP3, RAB39B, RAB3A, RAB6B, RALGPS1, RAP1GAP, RAP1GAP2, RAPGEF5, RAPGEFL1, RASGRP1, RCCD1, REEP2, REEP6, RELL2, RGPD2, RGS11, RHBDD2, RHBDL3, RNF141, RNF19A, RNF215, ROBO2, ROGDI, RTKN, RTN4IP1, SALL1, SALL2, SAMD10, SAMD15, SCAMP5, SCAND3, SCD, SCD5, SCN2B, SCN4B, SCN8A, SDK2, SEC14L2, SEMA4G, SEZ6L2, SFXN1, SHANK2, SHTN1, SIRT3, SLC18B1, SLC22A17, SLC23A2, SLC25A22, SLC2A13, SLC35D4, SLC48A1, SLC4A3, SLC4A7, SLC6A8, SLC7A14, SLC8A1, SLC9B1, SMIM10L2A, SMIM10L2B, SMOC1, SMOX, SMYD3, SNAP47, SNAP91, SNCA, SNPH, SNRPN, SNURF, SNX10, SORCS1, SORCS2, SPACA9, SPAG1, SPATA24, SPATA7, SPIRE2, SPOCK3, SPTBN2, SPTBN4, SRCIN1, SREBF2, SRGAP3, SRPK2, SRRM3, SSX2IP, STAMBPL1, STAT4, STK32A, STK39, STMN3, STXBP1, SULT4A1, SV2A, SYNGR1, SYT12, SYT14, SYTL5, TAFA2, TAFA5, TANC2, TBC1D24, TCEAL2, TCFL5, TENM2, TENM4, TIAM1, TLE5, TMED8, TMEM119, TMEM150C, TMEM232, TMEM268, TNFRSF25, TNPO2, TOLLIP, TRAF3, TRERF1, TRO, TSPOAP1, TTLL1, TUBB2A, TYRO3, UBASH3B, UCHL1, UNC5D, UNC80, USP11, VAMP1, VAMP2, VSTM2A, WASF1, WASF3, WDR17, WFS1, WNT3, WWC1, YPEL4, ZNF239, ZNF273, ZNF365, ZNF385A, ZNF425, ZNF454, ZNF483, ZNF536, ZNF682, ZNF697, ZNF853, ZNF883, ZNRF3

Column: 41467_2023_42825_MOESM13_ESM.xlsx-Module_6-DBNDD1
Caption: 55 co-expressed gene modules ranging from 27 to 764 genes in size (Supplementary Data **10**)  Supplementary Data 10
Genes (475): ABCB8, ACBD7, ACTN2, ACVR1C, ADCY2, AGPAT5, AGT, AHCYL1, AK1, AKAP19, AKAP5, AKAP6, ALDH6A1, AMN1, AMOT, AMPH, AMZ2, ANK2, ANK3, ANKRD30B, ANKRD34A, ANKRD35, ANO5, ANOS1, ANTKMT, AP1S2, AP3B2, ARHGDIG, ARHGEF26, ARPP21, ATP10B, ATP8A1, B4GALNT1, B4GALT6, BAP1, BCL11A, BCL7A, BDNF, BMERB1, BORCS5, BRAF, C11orf87, C12orf76, C19orf12, C1orf21, C2CD2L, C4BPB, C4orf50, C6orf136, CA2, CACNA1D, CACNG8, CACUL1, CALN1, CAMK2B, CATSPER2, CBLN2, CCDC144A, CCDC30, CCDC62, CCP110, CD24, CD99L2, CDC20, CDCA7, CDH12, CDH13, CDH20, CDH4, CDH8, CDHR3, CDKN3, CDYL, CELF4, CELF5, CELSR2, CENPM, CEP97, CFAP263, CFAP54, CHDH, CHRM2, CHRNA7, CHST1, CIPC, CLCN4, CLVS2, CMTM4, CNKSR2, CNTNAP2, COBL, COLGALT2, CPEB3, CRLF1, CSMD1, CSMD3, CSRNP2, CSTPP1, CTTNBP2, CXCL14, CYRIA, CYRIB, DCUN1D5, DDIT4L, DENND5B, DEPDC1, DGCR6, DGKG, DKK1, DNM1, DOC2A, DOCK3, DOK5, DPF1, DPF3, DRAXIN, DYNC1I1, ECE2, EEF1A2, EIF4E3, ELAPOR1, ELK1, ELMOD1, ENDOV, ENOX1, EPHB1, ERBB4, ERI3, EXTL1, FAM135B, FAM168A, FAM168B, FAM227A, FAM47E, FAM53B, FASN, FBRSL1, FBXO34, FBXW11, FBXW7, FGF13, FHAD1, FIGNL1, FOCAD, FRMPD1, FSD1L, FSIP1, FTO, GABRD, GABRG2, GAD1, GAN, GAREM1, GATB, GEMIN6, GLB1L3, GLRB, GOLGA7B, GOT1, GPLD1, GPR158, GPR37L1, GPR75, GPRC5B, GPSM2, GPT2, GREB1L, GRIK2, GRM1, GRM3, GSK3B, GSTO2, GUCY1A2, HDDC2, HIPK2, HIVEP3, HOMER1, HPRT1, HSD11B1L, HTRA4, HTT, HUNK, IGFL4, IGSF11, IL17RB, INSYN2B, IRS2, KALRN, KAT14, KCNA1, KCND2, KCNG1, KCNH1, KCNIP2, KCNIP3, KCNJ3, KCNN3, KCNQ5, KCTD2, KHDRBS3, KIAA0319, KIAA0408, KIAA0930, KIF1B, KIF21A, KIRREL3, KLHL26, KLHL4, LGI4, LIMCH1, LIMK1, LINS1, LMO3, LMTK2, LNX1, LONRF2, LPXN, LRP12, LRRC2, LRRC20, LRRC8B, LRRN3, LRRTM4, LYPD5, MACROD2, MANEAL, MAP2K1, MAP2K5, MAP3K9, MAP7D2, MAPK1, MAPRE3, MAPT, MARF1, MCRIP2, MEF2C, MEIS2, MELTF, MFAP3L, MGST1, MID1IP1, MINAR1, MLF1, MLIP, MOSMO, MPHOSPH9, MSANTD4, MSL1, MT1E, MT1M, MYBPC1, MYOM2, MYOZ2, MYPOP, NAGPA, NAPB, NAV3, NDFIP2, NDRG2, NDUFB8, NECAP1, NEDD4L, NEK10, NETO2, NF2, NFIX, NIM1K, NIN, NKAIN3, NKIRAS1, NLGN4X, NPIPB9, NPTX2, NSF, NTPCR, NXPE3, OPHN1, OPRD1, OR2T12, OR6Y1, OTUD7A, P4HTM, PAIP2B, PAPPA2, PCSK6, PCYT2, PDE2A, PDE4DIP, PDPK1, PELI3, PEX5L, PGP, PHEX, PHLPP1, PI4KA, PIK3CB, PKD1, PKIA, PKNOX2, PLEKHA1, PLEKHH1, PLEKHM3, POLN, POLR2E, POLR3K, POMK, POPDC3, POU6F1, PPARGC1B, PPP1R3F, PPP1R9A, PPP3CA, PPP3R1, PRDM8, PROX1, PRR16, PRRT3, PTCH2, PTCHD1, PTPN4, PTPRD, QDPR, QKI, R3HDM1, RAB33A, RAB3B, RAB40B, RABL6, RAMP1, RBFOX1, RBFOX3, RERE, RFX3, RGMA, RGMB, RGS17, RHOBTB3, RIMKLA, RMDN3, RNF157, RNF41, RPS6KA5, RPS6KC1, RSKR, RTN2, RTN3, RUSC2, RYR3, S100A1, SACS, SATB1, SATB2, SBK1, SCAI, SCHIP1, SCN1A, SCN3B, SDCCAG8, SEC14L5, SFXN5, SHISA9, SIRT2, SLC12A8, SLC22A15, SLC24A4, SLC25A18, SLC25A26, SLC29A4, SLC35F1, SLC36A4, SLC38A1, SLC4A8, SLC6A15, SLC9A7, SLITRK4, SMIM13, SMN2, SNN, SNRNP25, SNX27, SOBP, SOCS7, SOX11, SPAG5, SPATA2, SPOCK1, SPON1, SRRM4, SS18L1, ST6GAL2, ST8SIA1, ST8SIA5, STMN4, STON2, STRBP, STXBP5, SUPT3H, SUV39H2, SYT16, SYT17, TAC4, TBC1D31, TDRD6, TEF, TENM1, TESPA1, TFCP2L1, THBS4, THOP1, THRB, TIAM2, TIMM8A, TLCD4, TMCC1, TMCC2, TMEM132B, TMEM170B, TMEM178A, TMEM178B, TMEM198, TMEM201, TMEM225B, TMEM38A, TMEM62, TMEM8B, TNIK, TNK2, TOM1L2, TP53BP2, TPRN, TRHDE, TRIM37, TRIM59, TRUB2, TSPAN13, TSPAN7, TTBK2, TTC34, TTC39C, TTC7B, TTLL11, TTLL7, TUBA8, TULP4, UBAP1L, UBE2QL1, UBL7, UNC13C, UNC79, USP31, VXN, WDR12, WDR7, WNK2, WSB2, XKR4, XKR9, YJEFN3, YPEL1, YWHAG, ZBTB18, ZDHHC11, ZDHHC11B, ZDHHC14, ZER1, ZNF285, ZNF385D, ZNF398, ZNF48, ZNF519, ZNF71, ZNF713, ZNF714, ZNF736, ZNF827

Column: 41467_2023_42825_MOESM13_ESM.xlsx-Module_7-ANKIB1
Caption: 55 co-expressed gene modules ranging from 27 to 764 genes in size (Supplementary Data **10**)  Supplementary Data 10
Genes (356): ABCC8, ABI2, ACKR4, ADGRL3, ADRA1B, AGO1, AJM1, AK5, AK9, AKTIP, ANKDD1A, ANKRD46, ANKRD6, ANLN, ANO3, AP1S1, APBB1, ARHGAP44, ARHGAP5, ARHGEF33, ARL6IP1, ARMC2, ARPP19, ASPHD2, ASXL3, ATG4C, ATXN1, BCL2, BICD1, BIVM, BOLA3, BRD3OS, BRI3BP, BTBD10, C1orf122, C1orf216, CALM1, CALM3, CAMK2G, CAMSAP2, CAMTA1, CARNMT1, CASD1, CBX6, CCDC112, CCDC7, CCDC88A, CCNB1, CCNQ, CCNYL1, CCSAP, CDC42SE2, CDK19, CDK2AP1, CDK5, CDS2, CEP15, CEP78, CERS4, CHRFAM7A, CKB, CLASP2, CLDND1, CLSTN1, CMC2, CNRIP1, CNTN4, COL24A1, COX6A1, CPE, CPEB1, CRPPA, CSGALNACT1, CSRNP3, CYFIP2, CYS1, DACH2, DAGLA, DBI, DCTN5, DENND11, DGKB, DGKI, DIO2, DIPK1A, DLG3, DNAI4, DNAJC15, DNAJC18, DOCK10, EDIL3, EHD3, ELOVL2, EMX2, ENTPD3, EPB41L5, EPHB6, ETV1, EXOC6B, FAM135A, FAM171A1, FAM181B, FAM199X, FAM216A, FAM217B, FANCB, FAXC, FBLN7, FBXL13, FBXL15, FBXO16, FBXO45, FGF12, FGFR3, FUT8, FZD3, GABRA4, GARNL3, GDPD1, GET1, GLRX2, GLS, GNAI1, GNAQ, GNAZ, GNB5, GNPTAB, GOLIM4, GOLM1, GPAM, GPR176, GPR63, GPRASP3, GRID2, GRIN2A, GRK4, GSKIP, H4C3, HACD2, HACE1, HDAC11, HDAC9, HDGFL3, HDX, HIPK1, HOPX, HS6ST3, HSD17B6, HTRA1, HYCC2, ID4, IGIP, IMPA1, INPP5F, IQCE, KCNA2, KCNB1, KCNMB4, KCTD1, KIAA1549, KIF2A, KIF3A, KIF3C, KIF5B, KIF5C, KLHDC3, KYAT1, LASP1NB, LDOC1, LIN7B, LSM11, LYNX1, MACIR, MAGED4, MAGED4B, MAN1A2, MAPK9, MARCHF4, MAST3, MATN2, MBLAC2, MBOAT2, MCUR1, MED12L, MEGF9, MIB1, MICU3, MINDY3, MISP3, MKKS, MMP16, MMP17, MOAP1, MOB1B, MSANTD3-TMEFF1, MSH2, MTCL1, MTM1, MTMR9, MZT2B, NACAD, NACC2, NADK2, NAP1L2, NAP1L3, NCEH1, NCS1, NDRG3, NECTIN1, NIPA1, NLGN1, NLK, NRGN, OPCML, OPN3, ORC5, OTUB2, OXR1, P2RY1, PCDH10, PCDH7, PCED1B, PCYT1B, PDS5B, PDZD4, PEG10, PGBD1, PHACTR1, PHGDH, PHPT1, PIGX, PIN1, PIP4K2B, PIP4K2C, PLCB1, PLD6, PMM1, POLB, POLR2I, PPAT, PPIL1, PPP2CB, PPP2R5C, PRKACB, PRKAR2B, PTCH1, PTK2, PURA, RAB22A, RAB3IP, RAB4A, RAB6A, RAB9B, RACGAP1, RANBP17, RAP1GDS1, RAPGEF4, RBBP8, RBM48, REEP1, RGN, RIDA, RND2, RNF130, RNF182, RNFT2, RPS6KA6, RTN4, RUNX2, RYR2, SAC3D1, SARAF, SCLT1, SCN3A, SCRN1, SEC11C, SEMA4F, SEPTIN7, SERF1B, SERGEF, SERP2, SERPINI1, SGTB, SH3BGRL2, SH3YL1, SHISA4, SKA2, SLAIN1, SLC15A2, SLC25A10, SLC25A23, SLC35E2B, SLC44A1, SLC45A1, SMS, SPAG16, SPIRE1, SPRED1, SPRED2, SRI, STAU2, STK11IP, STMN1, SURF2, SYT11, TBC1D12, THAP8, THRA, TLCD1, TMEM25, TMEM35A, TMSB15B, TPPP3, TPRG1L, TRIM2, TRIM36, TRMT9B, TSC22D2, TSLIG3C, TSNARE1, TSPYL4, TXNL4A, UBL3, UBXN2B, ULK2, USP27X, USP46, VPS26B, VRK1, WDR47, WIPF2, WIPF3, YWHAH, ZBTB33, ZBTB41, ZBTB49, ZC2HC1A, ZDHHC21, ZFP2, ZFP37, ZMAT3, ZNF138, ZNF236, ZNF382, ZNF415, ZNF429, ZNF470, ZNF488, ZNF570, ZNF675, ZNF680, ZNF681, ZNF724, ZNF726, ZNF835, ZSCAN31
